Source: Rummagene, which extracts columns of genes from supplementary tables. Genes are given as human symbols even where the study used another organism, and not in the table's order.

Genes (15): IL2RB, CD27, TCF7, GZMB, SLAMF7, IL7R, GZMA, CX3CR1, SLAMF6, CD244, CD226, CXCR3, CD160, CD69, KLRG1
Column: 41467_2021_25758_MOESM8_ESM.xlsx-Figure_S7-CD1b-; 41467_2021_25758_MOESM8_ESM.xlsx-Figure_S7-DP; 41467_2021_25758_MOESM8_ESM.xlsx-Figure_S7-CD27-

Paper: PMC8440589
